Gene lists read by software from the paper's tables and supplementary files (Rummagene). Names were converted to human gene symbols, whatever the organism studied; row order is not kept.

Genes (5): FCGR2A FCGR2B FCGR2C FCGR3A FCGR3B
Column: Data_Sheet_1.docx-0-Unnamed_0; Data_Sheet_1.docx-3-Unnamed_0
Caption: in the low-affinity FcγR locus in two independent cohorts using an FcγR-specific MLPA assay (**Supplementary Table 1**)  Click here for additional data file

Genes (5): CNR1 CNR2 FCGR2C FCGR3A FCGR3B
Column: fimmu-10-00390.nxml--Gene
Caption: We found alterations in CNRs 1 and 2, with CNR2 the most prevalent event (**Table 2**)  Copy number variation event frequencies across low-affinity FcγR genes in the combined cohortsFCGR3AFCGR2CFCGR3BEventCNR1CNR2CNR1/2

Paper: PMC6417454
